Gene lists read by software from the paper's tables and supplementary files (Rummagene). Names were converted to human gene symbols, whatever the organism studied; row order is not kept.

Genes (6): IL1A, CXCL6, CCL7, CXCL8, CXCL1, CXCL2
Column: 13023_2014_Article_212.pdf-8-Gene_symbol

Paper: PMC4296684
